Source: Rummagene, which extracts columns of genes from supplementary tables. Genes are given as human symbols even where the study used another organism, and not in the table's order.

Genes (32): APOA5, TYW1B, PLTP, PINX1, LPL, TIMD4, COBLL1, CTF1, APOB, KLHL8, ANGPTL3, CETP, FADS1, GCKR, PLA2G6, MSL2, LIPC, FRMD5, JMJD1C, OCA2, LRP1, MAP3K1, CILP2, GALNT2, APOE, CAPN3, CYP26A1, IRS1, MLXIPL, NAT2, TRIB1, ZNF664
Column: v1.xml-Table_2-Gene

Paper: PMC3562702
